Source: Rummagene, which extracts columns of genes from supplementary tables. Genes are given as human symbols even where the study used another organism, and not in the table's order.

Genes (6): ICE1 IFI27L1 RANBP3L TLN2 LRFN2 SCN5A
Column: brb30004-0298.nxml--Closest_gene
Caption: inflation factor (lambda) for each substudy ranged between 1.00 and 1.01. The QQ-plot (Fig. **2**)  Meta-analysis GWAS results of 14-year long-term average composite depression measure of top findings (P < 10−5) in four NHS substudies (N = 6989)SCN5AIFI27L1IPMKP1RANBP3LKIAA0947LOC100132146LRFN2TLN2

Paper: PMC3967544
